Source: Rummagene, which extracts columns of genes from supplementary tables. Genes are given as human symbols even where the study used another organism, and not in the table's order.

Genes (33): ACAN ALPL ARSB CCN6 COL10A1 COL11A1 COL11A2 COL1A1 COL1A2 COL27A1 COL2A1 COL9A3 COMP CUL7 FAM111A FBN1 FBN2 FGFR2 FGFR3 GALNS IDS IDUA IFT140 NF1 NPR2 NSD1 PHEX PRKAR1A RUNX2 SHOX SMAD4 TRAPPC2 TRPS1
Column: 41598_2025_7570_MOESM2_ESM.xlsx-sheet1-Gene_name; 41598_2025_7570_MOESM3_ESM.xlsx-sheet1-Gene_name

Genes (14): ACAN COL11A1 COL11A2 COL27A1 COL2A1 COL9A3 CUL7 FAM111A FBN1 FGFR2 FGFR3 PRKAR1A RUNX2 SHOX
Column: 41598_2025_7570_MOESM4_ESM.xlsx-Sheet1-Gene_name

Genes (10): ACAN ALPL ARSB COL10A1 COL11A1 COL11A2 COL1A1 COL1A2 COL27A1 COL2A1
Column: 41598_2025_7570_MOESM6_ESM.pdf-0-Gene_name; 41598_2025_7570_MOESM6_ESM.pdf-36-Gene_name

Genes (9): COL2A1 COL9A3 COMP CUL7 FAM111A FBN1 FBN2 FGFR2 FGFR3
Column: 41598_2025_7570_MOESM6_ESM.pdf-1-Gene_name

Genes (14): FGFR3 GALNS IDS IDUA IFT140 NF1 NPR2 NSD1 PHEX PRKAR1A RUNX2 SHOX SMAD4 TRAPPC2
Column: 41598_2025_7570_MOESM6_ESM.pdf-2-Gene_name

Genes (8): COL2A1 COL9A3 COMP CUL7 FAM111A FBN1 FBN2 FGFR2
Column: 41598_2025_7570_MOESM6_ESM.pdf-37-Gene_name

Genes (10): FGFR3 GALNS IDS IDUA IFT140 NF1 NPR2 NSD1 PHEX PRKAR1A
Column: 41598_2025_7570_MOESM6_ESM.pdf-38-Gene_name

Genes (7): CCN6 PRKAR1A RUNX2 SHOX SMAD4 TRAPPC2 TRPS1
Column: 41598_2025_7570_MOESM6_ESM.pdf-39-Gene_name

Genes (10): ACAN COL11A1 COL11A2 COL27A1 COL2A1 COL9A3 CUL7 FAM111A FBN1 FGFR2
Column: 41598_2025_7570_MOESM6_ESM.pdf-45-Gene_name

Paper: PMC12216826
